Gene lists read by software from the paper's tables and supplementary files (Rummagene). Names were converted to human gene symbols, whatever the organism studied; row order is not kept.

Genes (371): ITGB1, SEC24B, CYFIP1, UBE2J2, CTNNB1, ACSL5, CACNA1G, PRPS1, SREBF1, OR4C15, TSC1, OR51B5, PDE11A, MAP2K5, GNA13, UGT2B15, RAE1, UBA52, GYG2, SUCLA2, ALDOA, CTNNA3, PLA2G4C, TRAF2, GCSH, AQP5, NSFL1C, GTF2H3, RPE, ATP1B2, B3GALT4, EIF2S1, APC2, IDH3G, LYPLA1, MKNK1, OR2M2, OR1L4, XPOT, INPP4A, PPP2R2D, ATP1A3, TPR, OR12D2, IFNA21, CTNNA2, AGPAT3, GNAI2, OR51A7, ABCB1, GNG12, EDEM3, PDPK1, OR51Q1, MAP3K7, DVL1, CD164, DGKA, FLAD1, AP1M1, PDE6B, IRF3, CSNK2B, FOSL1, ABCD4, PIGW, ABCG8, PPP3CA, DGKB, STATH, ANAPC2, APRT, MAPK9, SHMT2, ADSL, ARPC4, FYN, ABCA6, PRPF19, GAMT, OR2A7, PIGZ, CACNA2D1, DDX19B, ATG9A, MTMR2, RNF31, PRH2, ALAS1, OR3A3, OR1N2, RFC3, CUL4B, RNF7, OR10H1, PMS2, ABCG1, ACTL6A, NFATC1, NR1H4, MID1, ATF4, SLC25A20, STMN1, OR51D1, CASP3, CST5, NCBP2, NPLOC4, TRAF1, PPT2, RNPS1, ENO1, MUC7, EIF4G2, CCNB1, CTH, FXR2, ERCC4, UBE2G1, OR4D5, PLCB3, NMD3, RNF185, CUL4A, PLAA, PLCB1, SDHD, SLC4A5, SOCS4, GNAS, B2M, ENTPD6, ERCC3, GRM7, SSR2, CYP3A4, PPP1R3B, TBL1Y, CDIPT, MAP3K11, IKBKB, GRIK1, AP1S1, AGPAT4, RBCK1, KIF5B, OR7D4, PLA2G4A, PPP2R5D, CALR, DEGS1, DLD, FBXW11, RAD23A, STT3B, UBE2S, ABCA10, CRK, EGFR, OR10J1, IDH3A, GRM3, PPP1R3E, PCNA, AGPAT5, ACTG1, PIGN, TXNDC5, OR2B2, MAP2K3, VEGFB, FNBP1L, CD2AP, MSH3, CASP9, RPS6KA3, LMAN1, PRKCG, TRADD, RPS6, SLC22A7, PSMB3, ABCA7, ABCA12, UBC, SEH1L, TGFB2, NME6, NAGPA, OR1G1, SLC2A5, NR1H2, OR10R2, PPM1A, UQCRC2, SLC5A1, CBS, RRM2, OR56B1, COX4I1, CDC25C, DGUOK, AK7, SLC22A1, KITLG, MAN1A1, PRKAR2A, HEXA, PDE5A, HERC4, DCC, GLS2, RSPO2, ATG4B, PKLR, ST6GALNAC4, OR10H4, PYCR2, TAOK1, DGKH, ACP1, AP1G1, OR10A5, XBP1, PAIP1, SDHA, DLGAP1, RIPK1, TUBB6, ATP1B3, GAPDH, APC, PAPSS1, CTBP2, MAT2A, BCAT2, TAOK2, NDUFA10, TBL1X, PIGY, DDX19A, DNM2, SI, TANK, SHANK2, RFC2, PRMT5, HK1, BECN1, EIF4E, IDE, PYGM, GNB4, AGL, CS, RHOA, PPP2R5C, MYC, ATP2B3, CHEK1, GABARAPL2, OR10H3, MBTPS2, OR11H12, SPHK1, PHKB, ERCC8, NFATC3, M6PR, PPP1CC, HIF1A, OR7E24, SACM1L, GGA1, DLST, GNMT, ABCC6, FZR1, GRIK3, PSMA4, CHDH, BTRC, INS, CAV2, PLD2, MSH2, DNAJC10, CSNK1A1, ROCK2, OR51B4, PSMB4, NDUFB11, OR2H1, CPT1A, CSNK2A1, MAP4K3, AMPD3, NUP35, GYS1, MAFA, LAMP2, AP3S1, WNT10A, NFKB2, PABPC1, OR2W1, SUMO2, PFKL, NT5C1B, INPP5F, ADK, BID, ADAM10, OR1E1, TP53, GRIA4, SLC10A1, GNG13, CPT1B, OR5F1, RELB, PPM1B, PIP5K1B, DCK, OR5AP2, CAMK2D, ERBB2, FER, ATG4D, CST2, CASP4, BCL10, HTRA2, ABCA13, PNPLA2, OR5P3, MAPK10, CCR5, SMARCD3, BCL2L11, PIK3R1, PI4K2B, CALML4, UBE2H, GDA, OR8J1, PDE10A, OR10A4, MAT1A, MTMR1, PSMC4, PIK3R3, SPTLC1, CASP6, SIAH1, CER1, PAK4, ADAM17, MCOLN1, PFAS, COX15, MGAM, RALGDS, SYNJ1, PSEN1, NPR2, FBXO4, PABPC5, INPP5A, TCF7
Column: 12859_2022_5086_MOESM8_ESM.xlsx-all_genes-GENE_SYMBOL
Caption: genes, of which 371 core genes are most associated with PE (Additional files 2, **8**)  Additional file 8: Data 7. The 371 key genes

Paper: PMC9730617
